Paper: PMC9873583
Source: Rummagene, which extracts columns of genes from supplementary tables. Genes are given as human symbols even where the study used another organism, and not in the table's order.

Column: main.nxml--Breast_cancer
Caption: the top-5 genes with the highest degree are analyzed. The results are shown in **Table 4**  Top 5 nodes with the highest degrees in different cell linesKBM7RPS6KB1E2F2ZNRF3AKT2RPS6
Genes (5): RAC2 COP1 RB1 FZD4 CAB39

Column: main.nxml--Ovarian_cancer
Caption: the top-5 genes with the highest degree are analyzed. The results are shown in **Table 4**  Top 5 nodes with the highest degrees in different cell linesKBM7RPS6KB1E2F2ZNRF3AKT2RPS6
Genes (5): LPIN1 TLE3 FGF2 ESR1 PRKAA1

Column: main.nxml--Unnamed_3
Caption: the top-5 genes with the highest degree are analyzed. The results are shown in **Table 4**  Top 5 nodes with the highest degrees in different cell linesKBM7RPS6KB1E2F2ZNRF3AKT2RPS6
Genes (5): CTBP1 INSR ARID2 IGF1 CSNK2B

Column: main.nxml--Unnamed_4
Caption: the top-5 genes with the highest degree are analyzed. The results are shown in **Table 4**  Top 5 nodes with the highest degrees in different cell linesKBM7RPS6KB1E2F2ZNRF3AKT2RPS6
Genes (5): E2F2 RPS6KB1 AKT2 RPS6 ZNRF3

Column: main.nxml--Unnamed_5
Caption: the top-5 genes with the highest degree are analyzed. The results are shown in **Table 4**  Top 5 nodes with the highest degrees in different cell linesKBM7RPS6KB1E2F2ZNRF3AKT2RPS6
Genes (5): CCNE1 FZD1 PPARD NKD2 WNT9B

Column: main.nxml--Unnamed_6
Caption: the top-5 genes with the highest degree are analyzed. The results are shown in **Table 4**  Top 5 nodes with the highest degrees in different cell linesKBM7RPS6KB1E2F2ZNRF3AKT2RPS6
Genes (5): NCOA1 NOTUM EIF4E FOSL1 MAPK9

Column: main.nxml--Unnamed_7
Caption: the top-5 genes with the highest degree are analyzed. The results are shown in **Table 4**  Top 5 nodes with the highest degrees in different cell linesKBM7RPS6KB1E2F2ZNRF3AKT2RPS6
Genes (5): TSC1 ULK2 PPP3CC IGF1 FGF2

Column: main.nxml--Unnamed_8
Caption: the top-5 genes with the highest degree are analyzed. The results are shown in **Table 4**  Top 5 nodes with the highest degrees in different cell linesKBM7RPS6KB1E2F2ZNRF3AKT2RPS6
Genes (5): WDR59 ESR1 HEY1 HEYL SIVA1

Column: main.nxml--Hepatocellular_carcinoma
Caption: the top-5 genes with the highest degree are analyzed. The results are shown in **Table 4**  Top 5 nodes with the highest degrees in different cell linesKBM7RPS6KB1E2F2ZNRF3AKT2RPS6
Genes (5): FGF7 TBL1Y PDGFRA SYK EFNA5

Column: main.nxml--Chronic_myelogenous_leukemia
Caption: the top-5 genes with the highest degree are analyzed. The results are shown in **Table 4**  Top 5 nodes with the highest degrees in different cell linesKBM7RPS6KB1E2F2ZNRF3AKT2RPS6
Genes (5): WNT5B PLCG2 JAK3 PPP2R2B ITGA2B
